Source: Rummagene, which extracts columns of genes from supplementary tables. Genes are given as human symbols even where the study used another organism, and not in the table's order.

Genes (29): PMS1 GARIN5B CORIN HTR2C ADAM12 ARHGEF15 EXD3 NCKIPSD GAD2 SLC5A6 ZNF493 KIF5C CAPN6 TRAPPC5 SNTB2 CRELD2 KLF5 TSEN15 KIF18B KIF13B RPL14 POLG KLKB1 IRX2 EPOP TNRC6C MACC1 PGAP6 EXO1
Column: Data_Sheet_1.docx-4-Gene
Caption: methylation profiles of 337 COAD samples and somatic mutation information of 217 COAD samples (**Supplementary Table S1**)  Click here for additional data file

Genes (31): INPP4B IRX2 SLC5A6 MACC1 ARHGEF15 KIF5C CRELD2 KIF18B GAD2 KLKB1 GARIN5B RGMB TRAPPC5 HTR2C ADAM12 KLF5 CAPN6 TSEN15 SNTB2 EXD3 PGAP6 EXO1 CORIN DYNC1I1 PMS1 EPOP ZNF493 POLG KIF13B RPL14 TNRC6C
Column: Data_Sheet_1.docx-4-Gene_1
Caption: methylation profiles of 337 COAD samples and somatic mutation information of 217 COAD samples (**Supplementary Table S1**)  Click here for additional data file

Genes (13): EPB41 ADAMTS18 OPN4 MYH2 ABCA9 CCNB1IP1 ANXA8L1 PPP4R4 DBX2 AXDND1 ANXA8 CLEC17A NT5C1A
Column: Data_Sheet_1.docx-5-gene
Caption: methylation profiles of 337 COAD samples and somatic mutation information of 217 COAD samples (**Supplementary Table S1**)  Click here for additional data file

Genes (13): ADGRV1 NDST3 VWDE LEP OR9A2 ADGRB1 RPS4Y1 LBP SLC30A3 CPA4 SLC34A2 SYCP2L SYNE1
Column: Data_Sheet_1.docx-5-gene_1
Caption: methylation profiles of 337 COAD samples and somatic mutation information of 217 COAD samples (**Supplementary Table S1**)  Click here for additional data file

Genes (11): OFD1 DAP PSMA1 HEXA PDE3B TRAPPC2 RNF7 CELF6 EIPR1 GLS2 FAM221A
Column: Data_Sheet_1.docx-6-gene
Caption: methylation profiles of 337 COAD samples and somatic mutation information of 217 COAD samples (**Supplementary Table S1**)  Click here for additional data file

Genes (13): FGFR3 SKAP1 ZNF493 FCHSD1 ASCL2 MYH10 PHOX2A MRAS ZNF35 GLUL GTF2IRD1 FAM241B FAM174A
Column: Data_Sheet_1.docx-6-gene_1
Caption: methylation profiles of 337 COAD samples and somatic mutation information of 217 COAD samples (**Supplementary Table S1**)  Click here for additional data file

Genes (44): OR2T5 KRTDAP MYH2 PPP4R4 SFTPA1 SLC34A2 CLEC17A NT5C1A NDST3 EPB41 HEXA CPA4 LECT2 SYNE1 BPIFB4 AXDND1 PSMA1 SLC22A8 ADGRV1 VWDE ABCA9 SLC30A3 ANXA8 OR9A2 OR52N4 DBX2 PDE3B LIPK OPN4 ADGRB1 LEP OR4N2 ADAMTS18 MRAP SYCP2L TCF23 ANXA8L1 LBP TRAPPC2 CCNB1IP1 GLS2 EIPR1 RPS4Y1 CELF6
Column: Data_Sheet_1.docx-7-gene
Caption: methylation profiles of 337 COAD samples and somatic mutation information of 217 COAD samples (**Supplementary Table S1**)  Click here for additional data file

Genes (48): KIF5C MRAS KLF5 CRELD2 CAPN6 GAD2 EXD3 SNTB2 FAM241B ZNF493 FAM174A CORIN RGMB RPL14 ARHGEF15 GARIN5B RNF7 GLUL TSEN15 KIF18B FGFR3 FAM221A SKAP1 TRAPPC5 SLC5A6 EPOP TNRC6C MYH10 EXO1 GTF2IRD1 PGAP6 HTR2C FCHSD1 ASCL2 DYNC1I1 DAP OFD1 PHOX2A MACC1 ZNF35 IRX2 INPP4B KIF13B NCKIPSD PMS1 POLG ADAM12 KLKB1
Column: Data_Sheet_1.docx-7-gene_1
Caption: methylation profiles of 337 COAD samples and somatic mutation information of 217 COAD samples (**Supplementary Table S1**)  Click here for additional data file

Genes (12): FGFR3 LECT2 FAM221A ZNF35 EPB41 DYNC1I1 RNF7 PSMA1 SLC30A3 LBP LEP MRAS
Column: Data_Sheet_1.docx-9-Unnamed_0
Caption: methylation profiles of 337 COAD samples and somatic mutation information of 217 COAD samples (**Supplementary Table S1**)  Click here for additional data file

Genes (6): DYNC1I1 SLC30A3 MRAS LEP LECT2 RNF7
Column: Data_Sheet_1.docx-12-marker
Caption: methylation profiles of 337 COAD samples and somatic mutation information of 217 COAD samples (**Supplementary Table S1**)  Click here for additional data file

Genes (84): FCHSD1 ADGRV1 KLF5 SLC5A6 NCKIPSD NT5C1A ASCL2 KIF5C IRX2 TRAPPC5 MYH10 NDST3 EPOP SLC30A3 ADAMTS18 TSEN15 SLC22A8 DAP SFTPA1 ADGRB1 FAM221A INPP4B RGMB CAPN6 EPB41 EXO1 OR4N2 GLUL PMS1 LEP SYNE1 TCF23 MYH2 PGAP6 ZNF35 GARIN5B BPIFB4 LIPK ARHGEF15 SNTB2 OPN4 RNF7 FGFR3 GLS2 HTR2C OR2T5 SYCP2L CCNB1IP1 SLC34A2 LBP GAD2 EIPR1 MRAS TNRC6C KIF18B PHOX2A LECT2 RPS4Y1 DYNC1I1 KRTDAP FAM241B ZNF493 KLKB1 VWDE ABCA9 OR9A2 CORIN AXDND1 KIF13B CRELD2 SKAP1 EXD3 MRAP MACC1 FAM174A GTF2IRD1 CLEC17A CPA4 RPL14 ADAM12 POLG PPP4R4 OR52N4 DBX2
Column: Data_Sheet_1.docx-13-1
Caption: methylation profiles of 337 COAD samples and somatic mutation information of 217 COAD samples (**Supplementary Table S1**)  Click here for additional data file

Genes (7): GAD2 SKAP1 LEP HTR2C PDE3B FGFR3 MRAS
Column: Data_Sheet_1.docx-14-gene
Caption: methylation profiles of 337 COAD samples and somatic mutation information of 217 COAD samples (**Supplementary Table S1**)  Click here for additional data file

Genes (37): MYH2 GTF2IRD1 EIPR1 CRELD2 KIF13B KLKB1 HEXA GLS2 RPL14 ADAM12 ARHGEF15 POLG MYH10 GARIN5B OFD1 SYNE1 PSMA1 KIF5C SLC30A3 RNF7 CAPN6 TRAPPC2 EPB41 CCNB1IP1 SFTPA1 EXD3 KLF5 SNTB2 OPN4 DAP DYNC1I1 PMS1 ASCL2 PHOX2A PPP4R4 GLUL EXO1
Column: fgene-11-00524.nxml--Gene
Caption: associated with biological processes or pathways related to the pathogenesis and development of cancer (**Table 1**)  The information of genes in the integrated PPI networkGAD2*#KIF5CCCNB1IP1OFD1KIF13BGTF2IRD1PDE3B*RPL14KLF5LEP*HTR2C*FGFR3*HEXAEXO1CRELD2#KLKB1LBP*GLS2SYNE1EPB41DYNC1I1GLULARHGEF15CAPN6#MRAS*PSMA1ADAM12ASCL2POLG#SKAP1*TSSC1DAP#MYH10RNF7SNTB2MYH2PHOX2ASFTPA1TRAPPC2SLC30A3#EXD3#FAM71E2#OPN4#PMS1PPP4R4#

Paper: PMC7264416
